Paper: PMC12491499
Source: Rummagene, which extracts columns of genes from supplementary tables. Genes are given as human symbols even where the study used another organism, and not in the table's order.

Column: 41598_2025_17562_MOESM2_ESM.docx-0-Genes_target; 41598_2025_17562_MOESM2_ESM.docx-1-Genes_Name; 41598_2025_17562_MOESM2_ESM.docx-2-Genes_Name; 41598_2025_17562_MOESM2_ESM.docx-3-Genes_Name; 41598_2025_17562_MOESM2_ESM.docx-3-Degree; and 13 more
Genes (10): AGTR1 MMP1 ITGB1 PTGER4 PPARG EDNRB BCL2 MMP2 PTGER2 GSTM1
